Paper: PMC3881173
Gene lists read by software from the paper's tables and supplementary files (Rummagene). Names were converted to human gene symbols, whatever the organism studied; row order is not kept.

Column: v1.xml-Table_2-BH3_Peptide
Genes (6): BAD, BBC3, BCL2L11, BMF, HRK, PMAIP1
